Paper: PMC6849651
Source: Rummagene, which extracts columns of genes from supplementary tables. Genes are given as human symbols even where the study used another organism, and not in the table's order.

Column: oncotarget-10-6466-s002.xlsx-Sheet1-Unnamed_1
Genes (107): HOXC6, HDAC1, NRAS, HPRT1, PARP1, SPINK1, CHD1, AR, ZEB1, BICD1, TWIST1, NPY, TMEFF2, CLDN8, OR51E1, ETV4, NUMA1, MMP2, CAMK2N1, PLA2G7, TUBB, ACTB, EGFR, VIM, KDR, AURKA, MSMB, NOTCH1, KRAS, CCND1, GUSB, FLT1, ODC1, SPRY2, TP53, HIF1A, GATA1, STAT1, VEGFA, CLTC, ALCAM, AMD1, COL1A1, JAG1, HOXB13, EZH2, PTEN, MYO6, NCOA2, RPS13, TFF3, TOP2A, SMAD4, KRT5, SPP1, WNT1, SOX2, AMACR, NKX3-1, NEFH, FZD4, KLF4, EPC2, EHF, CRISP3, BRAF, PSCA, STAG2, STAG1, FAS, KRT18, FLI1, HRAS, LTF, EPC1, POSTN, CAV1, RPL13A, PIK3CA, MMP9, PGK1, RAF1, ETV1, RPL27, OR51E2, GAPDH, MPZL2, AKT1, AKT2, MAOA, GSTP1, B2M, CXCR4, MUC1, SPARC, HPGD, TMPRSS2, ETV5, CACNA1D, STAT3, COL3A1, PMEPA1, ANXA2, PDGFRB, SPRY1, GGT1, MYCN
